Gene lists read by software from the paper's tables and supplementary files (Rummagene). Names were converted to human gene symbols, whatever the organism studied; row order is not kept.

Genes (7): CYP1A2, CYP21A2, CYP2C8, CYP2C9, CYP2E1, CYP3A4, CYP51A1
Column: v1.xml-Table_2-Cytochrome_P450

Paper: PMC9839567
